Paper: PMC7786291
Gene lists read by software from the paper's tables and supplementary files (Rummagene). Names were converted to human gene symbols, whatever the organism studied; row order is not kept.

Column: Table_1.xlsx-Table_S1-Supplementary_table_1_ETV7-related_genes_in_the_TCGA_SKCM_data_set
Caption: melanoma. A total of 623 ETV7-related genes were found in the TCGA_SKCM data set (**Supplementary Table 1**)  Click here for additional data file
Genes (587): ABCD2 ABI3 ACAP1 ACSL5 ACY3 ADA2 ADAMDEC1 ADAP2 ADGRG5 AIF1 AIM2 AKAP5 AKNA ALOX5 ANKRD22 AOAH APBB1IP APOBEC3A APOBEC3A_B APOBEC3D APOBEC3F APOBEC3G APOBEC3H APOBR APOL1 APOL2 APOL3 APOL4 APOL6 ARHGAP25 ARHGAP27 ARHGAP30 ARHGAP45 ARHGAP9 ARHGDIB ARL11 ARRDC5 ASCL2 B2M BATF BATF2 BCL11B BCL2L14 BIN2 BIRC3 BLNK BST2 BTK BTLA BTN3A1 BTN3A3 C11orf21 C16orf54 C19orf38 C1QA C1QB C1QC C1R C1S C1orf162 C2 C3AR1 C4orf50 CALHM6 CARD11 CARMIL2 CASP10 CASP5 CCDC69 CCDC88B CCL2 CCL25 CCL3 CCL3L1 CCL3L3 CCL4 CCL4L1 CCL4L2 CCL5 CCL8 CCNI2 CCR1 CCR2 CCR5 CCR7 CCR8 CCRL2 CD14 CD180 CD2 CD200R1 CD226 CD244 CD247 CD27 CD274 CD300A CD300C CD300LF CD37 CD38 CD3D CD3E CD3G CD4 CD40 CD48 CD5 CD52 CD53 CD6 CD69 CD7 CD72 CD74 CD79A CD80 CD84 CD86 CD8A CD8B CD96 CEACAM21 CEACAM4 CFB CIITA CIMAP1B CLEC10A CLEC12A CLEC4A CLEC4E CLEC6A CLEC7A CMKLR1 CMPK2 CORO1A COXFA4L3 CR1L CRIP1 CRTAM CSF1 CSF1R CSF2RB CSF3R CST7 CTSS CTSW CXCL10 CXCL11 CXCL13 CXCL9 CXCR3 CXCR6 CYBB CYTH4 CYTIP DAPP1 DDX60 DEF6 DENND1C DENND2D DHX58 DNAJC5B DOCK2 DOCK8 DOK2 DOK3 DRAM1 DTHD1 DTX3L EBI3 EPSTI1 EVI2B EXOC3L4 FASLG FBP1 FBXO6 FCER1G FCGR1A FCGR3A FCN1 FCRL3 FCRL6 FGD2 FGD3 FGL2 FGR FLT3LG FLVCR2 FMNL1 FOXP3 FPR3 FUT7 FYB1 GAB3 GATA3 GBP1 GBP2 GBP3 GBP4 GBP5 GCH1 GCNT1 GFI1 GGTA1 GIMAP1 GIMAP2 GIMAP4 GIMAP5 GIMAP6 GIMAP7 GIMAP8 GLRX GMFG GNGT2 GNLY GPBAR1 GPR132 GPR141 GPR171 GPR174 GPR18 GPR31 GPR65 GPR84 GRIN3A GTSF1L GZMA GZMB GZMH GZMK HAPLN3 HAVCR2 HCK HCLS1 HCST HEATR9 HK3 HLA-A HLA-B HLA-C HLA-DMA HLA-DMB HLA-DOA HLA-DOB HLA-DPA1 HLA-DPB1 HLA-DQA1 HLA-DQA2 HLA-DQB1 HLA-DQB2 HLA-DRA HLA-DRB1 HLA-DRB5 HLA-E HLA-F HSD11B1 HSH2D HTRA4 HVCN1 ICAM3 ICOS IDO1 IFI27 IFI30 IFI35 IFI44L IFIH1 IFIT2 IFIT3 IFITM1 IFNG IGFLR1 IGSF6 IKZF1 IKZF3 IL10RA IL12RB1 IL15 IL15RA IL18 IL18BP IL18RAP IL21R IL27 IL2RA IL2RB IL2RG IL32 IL4I1 INPP5D INSL3 IPCEF1 IRAG2 IRF1 IRF2 IRF5 IRF8 IRF9 ISG15 ITGAL ITGB2 ITGB7 ITK ITM2A JAK3 JAKMIP1 JAML JCHAIN KIR2DL4 KLHDC7B KLRB1 KLRC1 KLRD1 LAG3 LAIR1 LAMP3 LAP3 LAPTM5 LAT2 LAX1 LCK LCP1 LCP2 LGALS2 LGALS9 LILRA1 LILRA5 LILRA6 LILRB1 LILRB2 LILRB3 LILRB4 LOC102725035 LOC107987425 LOC107987462 LOC112268354 LPAR5 LRRC25 LSP1 LST1 LTA LTB LY75 LY86 LY9 LYN LYZ MAP4K1 MCUB MEFV MEI1 MFNG MLKL MNDA MPEG1 MS4A4A MS4A6A MSR1 MX1 MYO1F MYO1G MYO7A MZB1 NCF1 NCF2 NCF4 NCKAP1L NCR3 NEUROG3 NFAM1 NFKBIA NKG7 NLRC3 NLRC5 NMI NOD2 NUAK2 NUGGC OAS1 OAS2 OAS3 OASL OSCAR P2RY10 P2RY13 P2RY6 P2RY8 PARP12 PARP14 PARP15 PARP9 PARVG PATL2 PCED1B PDCD1 PDCD1LG2 PHF11 PIK3AP1 PIK3R5 PIK3R6 PILRA PIM2 PLA2G2D PLAAT4 PLEK POU2AF1 PPP1R16B PRAM1 PRDM1 PRF1 PRKCQ PSD4 PSMB10 PSMB8 PSMB9 PSME1 PSME2 PSTPIP1 PSTPIP2 PTAFR PTGER2 PTGER4 PTK2B PTPN22 PTPN6 PTPN7 PTPRC PYHIN1 RAB37 RAC2 RASAL3 RASGRP1 RASSF4 RASSF5 RCSD1 REC8 RELB RGL4 RGS18 RHOH RIPK3 RNASE6 RNF213 RSAD2 RTP5 RUFY4 S1PR4 SAMD3 SAMD9L SAMHD1 SAMSN1 SASH3 SCIMP SECTM1 SELL SELPLG SEMA4A SEMA4D SEPTIN1 SERPINA1 SERPINB9 SERPING1 SH2D1A SH2D2A SIGLEC1 SIGLEC10 SIGLEC14 SIGLEC7 SIGLEC8 SIGLEC9 SIRPB1 SIRPB2 SIRPD SIRPG SIT1 SKAP1 SLA SLA2 SLAMF1 SLAMF6 SLAMF7 SLAMF8 SLC15A3 SLC27A2 SLC7A7 SLFN12L SMCO4 SMIM43 SMTNL1 SNX20 SOCS1 SOD2 SOWAHD SP140 SPI1 SPN SPOCK2 SQOR SRGN ST8SIA4 STAC3 STAT1 STAT4 STX11 SUSD3 SYTL3 TAGAP TAP1 TAP2 TAPBP TAPBPL TARP TASL TBC1D10C TBX21 TESPA1 TFEC THEMIS TIFAB TIGIT TIPE2 TLR2 TLR7 TLR8 TMC8 TMEM150B TMEM156 TMEM176A TMEM176B TMEM273 TMSB4X TNF TNFAIP2 TNFAIP8 TNFRSF17 TNFRSF18 TNFRSF1B TNFRSF9 TNFSF10 TNFSF13B TNFSF14 TNFSF8 TNIP3 TOGARAM2 TOX TOX2 TRAF3IP3 TRAFD1 TRANK1 TRAT1 TRIM14 TRIM21 TRIM22 TRIM69 TTC24 TYMP TYROBP UBA7 UBASH3A UBD UBE2L6 UCP2 VAMP5 VAMP8 VAV1 VCAM1 VNN2 VSIG4 VSIR WARS1 WAS WDFY4 XAF1 XCL1 XCL2 XCR1 XIRP1 ZAP70 ZBED2 ZBP1 ZBTB32 ZC3H12D ZMYND15 ZNF683 ZNF80 ZNF831
